Source: Rummagene, which extracts columns of genes from supplementary tables. Genes are given as human symbols even where the study used another organism, and not in the table's order.

Genes (10): PDCD1, MRC1, ACSL4, ACTB, C17orf67, HTRA1, CD200R1, BAG3, TIGIT, CD163
Column: mmc1.pdf-3-Target_gene; mmc4.pdf-17-Target_gene

Genes (14): SPINT1, FN1, CDS1, CTNND1, CALD1, ZEB1, PRSS8, HTRA1, ATP8B1, CLDN4, CDH1, GPC6, GALNT3, OCLN
Column: mmc4.pdf-8-MYO5B; mmc4.pdf-8-MYO5B_1

Genes (12): ZEB1, CALD1, CDS1, FN1, ATP8B1, CTNND1, CLDN4, GALNT3, GPC6, OCLN, PRSS8, HTRA1
Column: mmc4.pdf-8-MYO5B_2

Paper: PMC11999271
